Source: Rummagene, which extracts columns of genes from supplementary tables. Genes are given as human symbols even where the study used another organism, and not in the table's order.

Genes (7): C4A, C7, C5, C6, C9, C3, C2
Column: elife-75624-supp3.xlsx-cell_info-Clusters
Caption: Sequencing metrics of single-cell sequencing assay for transposase-accessible chromatin (scATAC-Seq) libraries

Paper: PMC10174692
